Paper: PMC9404507
Source: Rummagene, which extracts columns of genes from supplementary tables. Genes are given as human symbols even where the study used another organism, and not in the table's order.

Column: fphar-13-940629.nxml--Gene
Caption: data are representative of three independent experiments. The primer sequences used are shown in **Table 1**  Primer sequences of target genesGRP78CHOPXBP1SBCL2SIRT1COLIIGAPDH
Genes (5): BCL2, DDIT3, GAPDH, HSPA5, SIRT1
